Source: Rummagene, which extracts columns of genes from supplementary tables. Genes are given as human symbols even where the study used another organism, and not in the table's order.

Genes (10): ACACB, CDC42, CREBBP, FOS, HSP90AA1, IL6, JUN, MAPK1, UBC, YWHAZ
Column: 13018_2018_Article_734.nxml--Node
Caption: downregulated DEGs. The top 10 DEGs with a higher degree are shown in Table **3**  The top 10 of DEGs with higher degreeUBCJUNHSP90AA1FOSMAPK1CDC42CREBBPIL6BCL2L1YWHAZ

Genes (10): CAT, CDC42, CREBBP, FOS, HSP90AA1, IL6, JUN, KDM2A, MAPK1, UBC
Column: 13018_2018_Article_734.nxml--Node_1
Caption: downregulated DEGs. The top 10 DEGs with a higher degree are shown in Table **3**  The top 10 of DEGs with higher degreeUBCJUNHSP90AA1FOSMAPK1CDC42CREBBPIL6BCL2L1YWHAZ

Genes (10): BCL2L1, CDC42, CREBBP, FOS, HSP90AA1, IL6, JUN, MAPK1, UBC, YWHAZ
Column: 13018_2018_Article_734.nxml--Node_2
Caption: downregulated DEGs. The top 10 DEGs with a higher degree are shown in Table **3**  The top 10 of DEGs with higher degreeUBCJUNHSP90AA1FOSMAPK1CDC42CREBBPIL6BCL2L1YWHAZ

Paper: PMC5842536
